Source: Rummagene, which extracts columns of genes from supplementary tables. Genes are given as human symbols even where the study used another organism, and not in the table's order.

Genes (41): ABCC1, ACHE, ADORA1, ADORA2A, AKR1B1, CA1, CA12, CA13, CA14, CA3, CA4, CA5A, CA5B, CA6, CA7, CA9, CBR1, CDK1, CDK5R1, CDK6, CFTR, CHRNA7, CSNK2A1, CYP19A1, CYP1B1, EGFR, ESR1, ESR2, FLT3, FUT7, GSK3B, HSD17B1, MAOA, NOX4, PIM1, PLG, PTGS2, SHBG, SYK, TTR, XDH
Column: Data_Sheet_1.docx-1-CA2
Caption: analysis and previously reported compounds from the literature is established in Table 1 and **Supplementary Table 1**  Click here for additional data file

Genes (41): ABCB1, ADORA3, AKR1B10, ALOX5, CACNA2D1, CAPN1, FAAH, FABP1, FABP2, FABP3, FABP4, FABP5, FFAR1, FYN, GRIA1, GRIA2, GRIA4, GRIK1, GRIK2, GRIK3, GRIK5, GRM1, GRM2, GRM3, GRM4, GRM5, GRM6, GRM7, GRM8, KDM4E, PARP1, PPARA, PPARD, PPARG, PTGS1, SCD, SLC1A1, SPHK1, TERT, TNKS, TNKS2
Column: Data_Sheet_1.docx-1-ABCG2
Caption: analysis and previously reported compounds from the literature is established in Table 1 and **Supplementary Table 1**  Click here for additional data file

Genes (31): CASP2, CNR1, EGLN1, F10, F2, FUCA1, GABBR2, GABRA1, GABRA2, GABRA3, GABRR1, GPR119, HCAR2, HMGCR, HTR1A, HTR2A, HTR2C, HTR7, INMT, LCK, MMP1, MMP2, MMP9, PTPN1, SIRT2, SIRT3, SLC6A1, SLC6A11, SLC6A13, TAAR1, TRPV1
Column: Data_Sheet_1.docx-1-HTR2B
Caption: analysis and previously reported compounds from the literature is established in Table 1 and **Supplementary Table 1**  Click here for additional data file

Genes (34): ABCB1, ABCC1, ABCG2, ADORA3, ALOX5, CA9, CASP2, CDK1, CDK6, CFTR, CYP19A1, CYP1B1, EGFR, ESR1, ESR2, F2, FLT3, GSK3B, HSD17B1, HTR2A, LCK, MMP1, MMP2, MMP9, PARP1, PLG, PPARD, PPARG, PTGS1, PTGS2, PTPN1, SHBG, TERT, TTR
Column: Data_Sheet_1.docx-2-Gene_Symble_ID
Caption: analysis and previously reported compounds from the literature is established in Table 1 and **Supplementary Table 1**  Click here for additional data file

Genes (11): ABCG2, CYP19A1, CYP1B1, EGFR, ESR1, ESR2, MMP2, MMP9, PLG, PPARG, PTGS2
Column: Data_Sheet_1.docx-5-Name
Caption: analysis and previously reported compounds from the literature is established in Table 1 and **Supplementary Table 1**  Click here for additional data file

Paper: PMC9280342
